Paper: PMC6579711
Gene lists read by software from the paper's tables and supplementary files (Rummagene). Names were converted to human gene symbols, whatever the organism studied; row order is not kept.

Column: v1.xml-Table_1-Gene
Genes (30): TP53, PALB2, BRCA2, BARD1, PTEN, XRCC2, PIK3CA, MRE11, NF1, RAD50, CDH1, RAD51C, PMS2, EPCAM, MLH1, SLX4, RAD51D, RECQL, STK11, MSH2, MSH6, CHEK2, CHEK1, MCPH1, GEN1, BRIP1, NBN, BRCA1, ATM, RINT1
